Source: Rummagene, which extracts columns of genes from supplementary tables. Genes are given as human symbols even where the study used another organism, and not in the table's order.

Genes (1695): OR52A1, DCDC2C, VPS37D, SAMD9L, GKN1, FOXR1, ACOT13, PLEKHS1, HSPA9, ARL4A, KLK10, EIF1AY, RETREG2, FZD10, SOHLH2, CCL25, LIPI, C2CD4D, FGF8, SLC16A10, EXO1, SSX7, NMUR2, TMCO5A, FRG2C, ATP13A5, JMJD7, GNAT3, OR4F17, SPATA17, KAZN, COL1A2, PALS1, C8orf74, SIGLEC14, CENPA, RIOK3, CYP1A1, TEKT1, TMTC1, BSG, CNR1, SPINK7, ZDHHC19, OR52N1, OR52K1, ZNF267, OR52H1, IFIH1, GADD45G, PTGDR2, CPLX4, PTH2R, TMPRSS11B, PTH, GADL1, BDKRB1, TMIE, AMIGO1, CYSLTR2, PAGE2B, EPHA7, MATCAP1, H3C3, ANKS6, RETN, TTC9, CHRDL2, CALN1, SCGB2A2, PKD2L1, TACC2, OCA2, ACTR10, SLC45A2, RASSF9, GTF3C1, TENM2, ERCC2, FABP1, SLC6A5, OR7D4, PRKCA, ALS2CL, C10orf90, CDH18, LIMD1, ARHGEF15, PADI4, OR9Q1, SMARCD3, SLC6A18, SORBS3, TUBG1, LMO3, SAMD7, MUC5AC, TEX15, OR2M4, CARD10, DLST, GAS2L2, SPINK8, GLDN, SMPD3, LYPD6, OR52B6, GDF3, POM121L2, AQP8, PGR, OR10Z1, GPR101, POTEC, MST1R, GLCCI1, CUL1, ADAMTS20, PLAU, SLC7A13, UNG, LY6G6C, ACRV1, ZDHHC22, DNAJB12, H2BC7, ABHD2, MS4A10, CDH11, SHISAL1, TBC1D26, CASQ2, GPT2, TRIM60, TP53BP1, KIR2DL4, GRTP1, UBE2U, PNN, STMN1, MMP20, ANKRD45, VRK1, TDRD5, G6PC1, HS6ST2, TAF12, PXT1, GFRA1, EDNRA, AADACL3, NANOG, KCNQ2, SLC5A12, ATP5F1D, DBT, SCN1B, SLITRK2, TEKT3, SLC29A1, FRMD1, NRCAM, SDK2, TXNL1, CPT1B, SPHKAP, LIFR, HLA-DOA, UBE2O, LPIN2, ZCCHC12, ABCB11, HSP90B1, C2orf80, SAG, SMIM21, MRO, TPD52L3, C1QL4, ADAM30, CD79A, DHRS2, HMGB3, SRARP, NCF2, GPR157, GDA, FXR2, PPP1R42, TACSTD2, PRAMEF18, TXNDC8, S100B, KCNH2, CRH, HSPB7, TWNK, NPNT, AKR1C4, YARS2, FAM209B, TNS1, SERPING1, DDX60, NELL2, ACOXL, INHBC, HPD, PRSS55, ACOX2, GABRA6, FGFR2, PRR15, SLC6A1, TRPM3, HLA-DQA1, GPATCH2, ZCCHC2, KBTBD12, ZNF394, XKR3, UNC80, LRRC15, SLC6A7, HESX1, HSD3B1, H3C13, MYH9, MZB1, RRM2B, ULBP1, CCND3, H2AC14, CTSG, STMND1, ADAM18, SEMA3F, TMPRSS7, RNF135, HEMGN, NR1D2, FSTL1, OPN4, BARX2, CNGA2, CKAP2L, GRIA3, IL36RN, NT5DC4, FAM216B, PLA2G4D, PDZRN4, OTOF, SLC22A7, CPNE4, OR8K1, SYNDIG1, IL10, SORBS2, KCTD16, FLG, IFI6, LYRM4, PLAC1, NR1I3, MLXIPL, SPAG6, TAS2R42, TMPRSS2, ADGRL2, PKHD1, OR2W3, ETV7, ADGRG4, KCNMA1, TMEM138, TCF24, COL19A1, OR8B3, MS4A4A, GPIHBP1, CA4, ERN2, RASL10A, ERICH5, LDLRAD1, FSTL5, MCTS1, CFAP61, MROH2A, TRABD2B, ADAMTS15, OLFM2, NOG, AFF3, ZNF703, EPS8L3, MRGPRX1, TEAD4, GALNT17, BRD1, PRKAG3, SRCIN1, SLC17A7, IL17RD, SH3PXD2B, TNFRSF17, OGDHL, LMNA, ABCC8, SLC28A1, IL37, UGT2A1, RIMS4, RIIAD1, FBXO39, RSPO1, TLN1, ALOX15, ESRRG, MYRFL, NCMAP, DEFB119, JCAD, STK35, IFITM3, ARMCX4, CFAP144, DAW1, HCN4, PLP1, NT5E, NIBAN3, ADAMTSL4, OR5V1, IGFBP7, IGFL2, NR2E1, BMP7, TNNT3, SH2D5, CNTN3, RAPGEFL1, SNAP91, EPS8, VSTM2A, IFIT3, SFRP1, SCG5, FUT3, GPR26, SPCS1, TIMM17A, SCGB3A1, GC, HPCAL4, KIF20A, C1orf185, COBL, EVA1A, SPATA31D1, ZSCAN5B, SLC19A3, MRGPRX2, IGLON5, FOXD4L1, GNG12, SLIRP, PRDM14, MS4A1, PIF1, SERTM2, ATXN1, FRMPD2, SOD1, ACTRT1, UGT2A3, OR4C5, TRIB1, KIR2DL3, HS3ST4, CFAP97D2, SCN2B, FCGR2A, HTRA3, SLC39A12, KCNS3, CADM2, CLEC18A, RD3L, RPS4Y2, PRAMEF14, BHLHA15, NAA30, SKA1, TRIM71, GGH, MMP8, VWA3B, DNER, PPP3R1, SLCO2B1, ZNF37A, ALAS2, SPATA31G1, SMAD9, C9orf50, RNASE3, TSKU, PARP12, PAXIP1, SPAG4, PRELP, BPIFB2, HS3ST3A1, OR10AG1, ZFP42, KCNMB2, HDC, UNC5A, TOP1, SLC9C2, SURF6, KIFC1, KCNG1, INS, GPR137C, MMP19, TCP11, AGXT, SALL3, GOLGA6L22, H2BC5, SLC6A9, UGT2B10, CCDC8, SYVN1, TBX22, TGFB1, SERTAD4, RAB18, GRIN2A, AK4, H3C2, NPY1R, CD44, PVALB, PLA2G2F, SMIM10, SLC26A1, SLC6A17, CDH4, NKAP, CD38, ALOX5AP, GBGT1, GJA4, S1PR3, IGFN1, CDCA5, TREM1, DCLK1, TENT5C, PTPN12, TRIM49B, PAMR1, SLC12A8, KL, TAAR2, GSG1L, RHEX, TCF21, FCER2, SERINC2, OR1J2, OR2M3, CD300LG, PAH, POLE4, YAP1, SLC7A14, FCRL4, NLRP10, MLNR, KIAA0319, HDAC6, STXBP1, DGKB, PRADC1, LRAT, KCNA1, CNGB1, PSAP, GCG, PI3, LRRC74B, AQP2, CD28, LIPC, MAGI1, KLK12, MGAM2, SEC16B, GABRG2, FRMD7, SDC2, IVL, KCNS2, EBF3, PLEC, NWD2, NEUROD6, ROPN1L, CENPM, KLF14, TCF20, SLCO2A1, KCNN3, SPACA7, PRAMEF2, MCTP2, HEY2, SOX1, FETUB, PURG, LINGO1, PNPLA1, KRT6C, RAB3IL1, MYO15B, IQGAP3, RPS6KA5, ROPN1, RORC, XIRP1, COPE, NTSR1, GATA1, TFAP2A, AGBL4, CCL8, OR5H14, BSND, GAL3ST3, SGCG, INPP5J, ENTPD2, LHX6, PLSCR1, ASPHD2, SYT10, RUFY4, APOL6, CERS1, ELF1, IGSF21, SND1, RNF148, CD247, RGS5, NPHS1, FOXG1, HSPB8, CPS1, HBG2, RPL13, DEPDC1B, AQP4, RACK1, ASL, PHGDH, B3GALT5, VEGFC, SLC28A3, AGPAT5, TICRR, FAXC, NEDD4, CCDC158, PLA2G4F, ACSL5, CCBE1, SEMA3B, SPINK13, C5orf47, UPF3B, GOLGA5, ZNF197, THBS2, OR2J2, C3orf22, SMOC1, HMCN2, PLD5, MYT1, TXNDC5, ELOVL4, SMIM38, FOSL1, POU6F2, LRIT2, OR5AU1, JUP, OLAH, PIK3C2G, MSI1, MUC7, CAPN7, CIMIP7, ITGBL1, TRIM44, PRAMEF17, OGA, CENPW, SMIM8, GCK, PROK2, SLC35F1, CDCA2, DISP3, TH, KIF18B, CCDC80, GSDME, IGBP1, CFAP299, TRIM25, SMG1, TFRC, HK3, RNF182, CAPN13, B4GALNT1, AEBP1, H2BC8, CYP4A22, SMAD7, PLK1, PCARE, COL9A3, B4GALT7, ASIC5, SORCS2, CIDEB, UBB, ADGB, ADIPOQ, LRTM1, PKMYT1, H2AC16, TBX20, SLC2A3, YOD1, FREM2, KRT2, FGD1, POTEI, GPR15, PSG9, CAPN5, SYT14, GFRAL, SLC25A39, SACK1F, LHFPL6, PYCR1, TRPM5, FBN3, ITPRID1, CCRL2, CSRNP3, ONECUT3, RHOJ, ACCSL, PIWIL3, LYPD2, CMA1, PNMA5, JADE2, TNFRSF11B, ORAI2, ZNF782, OR51T1, PTCHD4, ADGRF1, FBXL16, ZSCAN5C, KCNK17, GUF1, IL17REL, PTPRK, EDNRB, RNASE2, MAP2K1, CHRNA4, MECOM, C4orf54, PTPN3, SP4, RAB24, BEND7, HSD17B2, JPH4, NUPR1, FGF2, MIF, GNG10, PIP5K1B, ABHD16B, DCTPP1, PCK2, OTOP2, OR11G2, HRH4, MDH1B, PTK2B, SIGLEC1, PLIN4, ARX, TUBB2A, PIR, ANLN, TIMM10, OR8D4, RERG, CILP, ZAP70, FGF13, CCT3, HASPIN, TRAF6, MYL4, ZC3H11D, KRT83, GBP7, SERPINA11, KCNIP3, MEF2D, TMEM158, S100A3, GFI1, CAMK2B, RTL1, TIPE3, PBOV1, PPP4R3B, PTPN5, GJD2, HOXC10, FMOD, GIT2, MPG, H2BC21, UBC, H4C9, MEPE, ZNF662, CYP2C19, MYH14, KIAA0753, ZBTB11, CRYM, PITX2, MRPS14, FOXA1, CCR8, FOXI3, C1QB, TSPAN19, ACOD1, INHBE, ZNF207, DNASE2B, SHF, COL6A1, THY1, PARP9, HSPBP1, LNX1, SERPINB3, HAPLN1, RESP18, PRDM9, ANO5, DLAT, RIBC2, CAMK4, P2RX3, MYH13, FAT1, TEX13C, GJA9, RUMY2, CFHR5, RHBDL3, TOP2B, IGFBPL1, ST8SIA3, DIAPH1, MS4A2, TMEM225, YBX3, PAX7, PDLIM2, STK4, SWT1, MPPED1, STS, NT5C2, RAB23, TPPP, CACNG6, SEMA6D, CD8B, MYCBPAP, E2F8, CEACAM6, OPHN1, CAPSL, IL5RA, OR4M1, NEURL3, PPFIA2, EEIG1, TBC1D3D, CDC73, OR2A25, PPP1R1C, FLT4, SCRN2, NNMT, FOXN2, SUN1, LCNL1, PLEKHA1, SATL1, PCDH10, OR4K17, IQCF2, DUSP14, TBKBP1, MPV17L, IL18R1, FGF23, CPLX1, RHOT1, GAB4, EXOC3L1, CD5L, CDCA3, PLD4, DIPK1B, DERA, STAT1, OR8B8, TRABD2A, SH3GL3, PLA2G12B, SLC4A1, AADAT, KLK3, OTOR, SLC6A8, MALRD1, RBPMS, TFDP1, AKAP12, TIFAB, GABRA4, ZBP1, RHCG, INSYN2A, AMHR2, EDAR, TLL1, LYNX1, SLIT3, CLEC4G, H4C8, PAX1, LRRTM1, SLC9A4, IFIT2, BIRC5, DMD, RAD54B, DOK4, NOX3, TARM1, IRF4, KCNU1, LIF, FOLH1, OR1A1, ISLR2, CCDC181, DYTN, H2BC3, WFDC2, AOC3, OR7A10, CDHR4, RFX6, IFT56, PID1, ARK2N, G0S2, ELMOD1, CLEC4D, BPGM, ZNF264, RBM3, ERBB2, GRM4, ZMYM4, COX6B1, COL23A1, CYP4F2, UROC1, GPR141, C10orf62, STXBP5L, BMAL2, ABCG4, TMEM51, KSR2, CHRM2, MSX1, PI4KB, TMEM59L, TMEM200C, VPREB3, FGF9, FBXO16, FUT9, RAB17, MAL, BTG1, TOP2A, ZBBX, IFI27, AP3B2, SCGB1A1, BNC2, PADI6, DCD, GATA4, IFI35, PPP2CA, PEX6, UBE2C, NGF, FGF12, UNC5D, NFATC2, MEDAG, PRAMEF15, OR52B4, GAA, KCNE5, RSAD2, EPHB2, ANKRD2, DIRAS2, RPLP0, BPIFA2, SPAG11B, PRSS33, MSH2, UNC93A, OOEP, ZNF384, MBP, CCNP, GUCY2F, MDFI, PAQR9, CD177, SLC6A2, TJP2, SLC38A3, CCDC177, OR51B5, LRRC17, IL19, MRPS5, PDE6H, CADPS, PCDHB12, PATE2, TTC23L, OR52E6, UNC13C, EXOC3L2, PLA2G2C, BCL10, ADIPOR1, ZFP28, DMKN, CD36, MAB21L3, H4C4, MCM10, OR8D1, FZD9, CABP4, TMEM26, TSPAN5, BCL11B, RAD54L, CARTPT, C22orf31, TMEM98, ANKRD34C, SNRNP70, IL22RA1, NDUFB8, PCP4L1, BMPER, STX2, GJA1, CNGB3, SOS1, FAXDC2, SLC37A3, PANX2, L3MBTL2, ANKRD30A, G6PD, POTEB3, COL4A2, THSD4, FAM163B, CFAP221, NEURL4, ADGRA1, ANO1, HOXA5, NT5C3A, AOC1, H2AC13, ADAMTS2, MX1, APOB, C3AR1, H2AC12, SNRNP40, IRX6, XAF1, SUN3, GLP2R, CCDC40, WSCD1, NACAD, IFITM5, AQP10, OTOP3, CATSPER4, ST14, CHSY3, BUB1, PCLAF, RNF150, CD5, BCL2L1, IDO1, CAV1, ISX, GABRR3, ZNF275, CFAP74, ENPP7, DEFA3, OR2AJ1, ZNF785, WFIKKN2, BTBD16, GAD1, DLX6, CHEK2, SEMA5B, ENTPD1, ESPL1, GVQW3, PI4K2B, ASPRV1, N4BP3, P2RY14, NTNG2, OSBP2, PDCD1LG2, COXFA4, SKOR2, CC2D2A, SOWAHC, CGN, BMX, CDH5, ADAMTS18, BAG1, TBC1D3L, KCNJ15, XKR5, WFDC12, RTP4, LRRC37A3, GMNC, FAM133A, CXCL12, PSMC4, IRX4, SCG2, TMEM74, NRG1, CTTNBP2, CBLN2, SOX9, XYLT1, TRIM6, PIMREG, LHFPL1, RAP1GAP, DENND2A, PRRX2, LRRC71, LRRN3, SLAMF9, GARIN2, SBK3, EEF1A2, PJA2, CD37, FOXR2, SULT1E1, NEFM, ITIH4, ASAH1, NEBL, IFITM10, DERL3, KCTD14, CCDC63, RETNLB, GOLGA6L2, CTTNBP2NL, MYBPC3, INSYN1, STMN3, HTR3C, TANK, EFS, PLVAP, CDH8, PSD2, MYLK3, ASS1, TULP1, ROR1, CFAP107, SOFU1, DHRS9, CD101, CSNK1A1L, MEIOSIN, POU2F3, TPST1, CDKN1C, ADAM33, FLG2, USP18, CAPN8, GYPA, NOS1, ARMC12, PTGDS, ABCA13, CERS3, AKNAD1, FXYD1, NT5C3B, ASPG, BCO1, RALGAPB, EHMT2, SERPINA9, OR2B2, ABCA12, MTARC1, KHDC3L, FNDC4, SIK1, ATP12A, H6PD, CCL4L2, CLDN16, ADAP1, ADARB2, CCNA1, KRT80, DNASE1L3, CEACAM8, RASA4B, NTF3, CACNA1E, RGMA, UGT2B11, GOLGA8K, UGT2B28, OR7A5, TAAR8, IL23R, SLC36A2, HRH3, BAIAP2L2, CNGA4, TMEM18, FAM9B, IL1RAPL2, LGSN, DYDC1, CHAC1, CCDC169, SELE, GALNT18, EPHA3, SSRP1, GALR1, CHRNA1, DOC2B, KCNT2, SMYD1, FRRS1L, CD22, ADAM29, SLC35B3, SIGLECL1, PCSK2, ATP2A3, RCOR1, NXNL2, ALOX15B, RALB, OTOG, NR1H2, ISLR, ZNF790, STC1, HERC6, ZSCAN23, FRMPD4, ETV5, C6, S100P, NOBOX, DNAJC5G, KCNK3, XDH, TMT1B, LY6G5C, SLC25A31, SI, PSMA4, GHSR, HMGB2, ATCAY, SLC25A48, CHEK1, HS6ST3, CNOT4, RUMY3, PSG7, ACTN3, ALX1, HOXA10, IL12B, SPINK2, SCN5A, USP26, HECW2, CD40LG, PPP1R14C, NPAS4, DEFA4, STX5, AADAC, ARHGAP28, SEPTIN14, KMT2E, RAB2B, ARSL, CST7, AATF, KRT13, LRRC31, IPO4, OGFOD1, MT1G, KIAA1958, ADGRG7, GALM, KCNE1, ZMAT5, ID3, NFRKB, ANXA8, TINAGL1, KLHL34, ANKRD34B, SLC36A3, LUZP2, OR2AG2, LTF, DEPDC1, CRYBB1, SLIT2, SDF2L1, CAV2, CEP290, H2AC11, PCDH15, TDRD1, SRGN, APOBEC3H, TMEM204, DUOX1, DDIT3, GPR12, WSB1, ABCC11, PRSS48, CCNG1, FOXD4L4, LGI1, FBXL12, CBX1, QSOX1, FAM47E, ADAMTS12, NPW, TRHDE, ZDHHC11B, TCL1A, MRPL2, TP53TG5, LYPD5, GABRA2, HSD3B2, RIPOR1, SACK1C, RCAN3, CD276, SPDYC, PRSS12, STAC3, OR2V2, SRSF10, TMEM86B, RASD2, SLC9A2, KRT79, AGR3, H3C12, ESRRB, STMN4, GYG1, OR6V1, HERC5, KLF17, CNGA3, CD70, GJB5, DIO2, RGS22, CXCL5, SFN, MEGF10, IYD, OR11H6, TNFAIP6, NCAPG, BCAT1, DMRTA1, CCDC90B, ANKRD62, GLYCTK, KCND1, EPHA6, BPIFA1, ADCYAP1R1, STX3, HDAC2, MXRA5, GALNTL6, FNDC1, NXPH1, GPRC6A, PRMT8, APOBEC3G, CLDN18, FAM110B, SLC52A3, TSPAN11, SMC4, LYPD8, ACSL4, KRT8, BAG5, PI15, RTL4, PCLO, C17orf75, OR4D5, DDR2, SMTNL1, TMEM37, ITIH5, UBQLNL, A1CF, CAST, STK32A, FCGBP, SEMA3A, S100A12, SERPINE3, CHST13, FLT3, EPHA8, BCAR1, SPINK4, PSMD10, CRISP3, CRISPLD1, MCEMP1, MAGEE2, CIMAP1B, FBXO43, TENM3, CACNG3, MT1E, CACNG8, TM9SF2, SPINK9, CTSS, F11, H2BC9, GSTT4, DVL2, CCR6, ERBB4, SH3BP4, TMC7, LMNTD1, DSC1, HMMR, VN1R1, MROH9, TIGD3, NTMT2, WNT2, SCUBE2, B2M, TRIM55, SCN1A, CTNNA2, ASB18, LRFN5, GCKR, CHST1, SLC14A2, GRIK1, VWA7, HHIP, PTX3, INSC, TTLL6, CACNG4, PASD1, KAZALD1, NHERF1, TCEAL9, GPR27, RNASE4, FCAR, TBX2, COL6A5, IRAK3, PTPRQ, HIF3A, FEM1C, KCNK9, NMT1, CCDC33, C4BPA, ELFN2, PLOD3, COL21A1, CA6, TRIM22, ROS1, ELF3, SOCS3, SRP72, SLC22A11, MARCHF8, IL1R2, NLRP11, OSR1, STRADB, PLA2G5, LIPM, LHX5, TFAP2D, VAX1, GPR45, OTC, BPI, NUP88, CMTM5, H2BC13, SPSB4, SMIM14, PCSK9, POLQ, SPEG, PRAMEF20, CCL13, OR2F1, WNT11, PLCD4, SLCO1A2, EMC9, FAM124A, UNC79, CKMT1B, TCF15, APOBEC3A, PON1, HABP2, RNF175, HDAC1, MT2A, H2BC14, TIGD4, CHST8, PSG6, MAPK4, FTSJ3, CLC, KRT6A, SHCBP1, BCL2A1, PNLIPRP2, ZNF80, SVOPL, OR52K2, GBP3, IRF7, KIRREL3, EVX2, OR2AG1, BNIP5, RPE65, RNASEL, PPP1R1A, PAX4, SLC45A3, C1orf226, ACOT4, SUMO1, FBLN2, OR10K1, RNF122, NFKBIE, COL4A5, ERH, SHISA4, NWD1, IL18RAP, TMEM17, PDZK1IP1, SEC14L3, ARMH4, GARIN3, SCNN1G, WRNIP1, TTBK1, HTR3B, CDKL5, PCNA, BICDL2, CDC6, OR7D2, TKTL2, GJB3, SIM1, WNT5A, ANKRD33, HMSD, DGKI, GCSAM, SPANXN5, NR1H4, ADGRL4, SPOCK2, CCNK, RORB, SPINK5, ATP1B4, GALNT14, OSM, PTPRU, PI16, RBP4, SPATC1, NCDN, TMIGD3, PLA2G2A, GABRQ, TSGA13, CHRNB1, CACNG2, F13A1, TUBA3C, C14orf132, CYP1A2, SDR9C7, SIRPD, CATSPERD, CCDC194, PDE2A, NT5DC2, THRB, CLEC18C, NKAIN4, CPVL, MARCO, NCR3LG1, ANXA6, LIPK, GIT1, MINDY4B, UNC13A, OLFM1, EMP2, WRAP53, AADACL4, SNX31, INHBB, HTR1D, HSD17B10, SCN2A, RIGI, NMS, PTPRH, FBXO7, EPSTI1, SLC52A2, SMIM10L2A, ITGB1, CDH7, OR4B1, RFPL4A, LTB4R, CLSTN2, MNAT1, PNLIPRP1, OR11H12, NIBAN1, CEACAM20, DNAAF11, RNGTT, BAP1, CDH12, TESC, LOC102723475, CHIA, ILDR2, HMGCLL1, CPE, ANXA3, CFAP57, PHLDA2, C10orf120, MAPT, BCL2L14, MFHAS1, SLC22A3, PPP1R13L, GNG8, LTBP3, XKR9, MAS1, CTF1, SPEM1, CTNNB1
Column: mmc7.xlsx-DEGsLow_X_Y_Z-Symbol
Caption: Multimedia component 7

Genes (6): ADAMTS2, TMT1B, CD177, OTOF, IFI27, TUBB2A
Column: mmc9.xlsx-X_DESeq2-Symbol
Caption: Multimedia component 9

Genes (5): CD177, OLAH, TMT1B, OTOF, TUBB2A
Column: mmc9.xlsx-Z_LimmaVoom-Ensembl_ID; mmc9.xlsx-DEGsLow_X_Y_Z-Ensembl_ID
Caption: Multimedia component 9

Genes (6): IFI27, TMT1B, OTOF, TUBB2A, OLAH, CD177
Column: mmc9.xlsx-Z_LimmaVoom-Symbol
Caption: Multimedia component 9

Genes (5): OTOF, IFI27, TMT1B, CD177, TUBB2A
Column: mmc9.xlsx-X_Z-Symbol; mmc9.xlsx-DEGsModerate_X_Y_X_Z_Y_Z-Symbol
Caption: Multimedia component 9

Genes (7): CD177, TMT1B, TUBB2A, OTOF, ADAMTS2, IFI27, OLAH
Column: mmc9.xlsx-DEGsLow_X_Y_Z-Symbol
Caption: Multimedia component 9

Genes (54): ABCA13, RPS4Y2, MMP8, G0S2, GPATCH2, SMTNL1, TNS1, GPR15, RNF182, OTOF, OR2W3, ANXA6, TMT1B, STXBP1, ASAH1, NOG, SERPING1, CD177, SUN3, TM9SF2, RSAD2, PLVAP, ZDHHC19, CHEK2, CNOT4, SERTAD4, ADARB2, PRSS33, IL5RA, TUBB2A, ZDHHC22, FOXN2, NRG1, TRPM5, INSC, EPSTI1, ALOX15, ETV7, ANKS6, SRSF10, RGMA, HBG2, LRRN3, SIGLEC1, LIPM, SPATC1, C17orf75, SLC26A1, OLAH, RIBC2, CAPN13, CACNG6, SACK1F, H3C12
Column: mmc8.xlsx-X_DESeq2-Ensembl_ID
Caption: Multimedia component 8

Genes (57): ETV7, STXBP1, IFI27, ZDHHC19, G0S2, TM9SF2, ABCA13, SERPING1, SACK1F, TRPM5, SPATC1, NOG, RGMA, SERTAD4, CHEK2, ASAH1, RSAD2, RPS4Y2, SUN3, ANXA6, ADARB2, FOXN2, PRSS33, C17orf75, OR2W3, PLVAP, GPR15, INSC, GPATCH2, LIPM, NRG1, ZDHHC22, RNF182, EPSTI1, TMT1B, ANKS6, TUBB2A, TNS1, SIGLEC1, LRRN3, CNOT4, CD177, H3C12, IL5RA, HBG2, RIBC2, SLC26A1, CACNG6, MMP8, SRSF10, OLAH, ALOX15, CAPN13, ADAMTS2, TBC1D3L, SMTNL1, OTOF
Column: mmc8.xlsx-X_DESeq2-Symbol
Caption: Multimedia component 8

Genes (27): LRRN3, CD177, SLC26A1, OLAH, ANKS6, OR2W3, C17orf75, ADARB2, TRPM5, SIGLEC1, ZDHHC22, CHEK2, G0S2, TUBB2A, EPSTI1, PLVAP, SERPING1, SMTNL1, SUN3, MMP8, OTOF, ABCA13, RSAD2, NRG1, TMT1B, ETV7, ALOX15
Column: mmc8.xlsx-Y_LimmaTrend-Ensembl_ID; mmc8.xlsx-DEGsHigh_X_Y_Z-Ensembl_ID; mmc8.xlsx-X_Y-Ensembl_ID; mmc8.xlsx-Y_Z-Ensembl_ID
Caption: Multimedia component 8

Genes (29): OR2W3, PLVAP, OTOF, LRRN3, OLAH, ANKS6, IFI27, G0S2, SERPING1, SLC26A1, ADAMTS2, NRG1, MMP8, ABCA13, ALOX15, TRPM5, ADARB2, CHEK2, ETV7, TUBB2A, TMT1B, EPSTI1, SMTNL1, SIGLEC1, C17orf75, RSAD2, CD177, SUN3, ZDHHC22
Column: mmc8.xlsx-Y_LimmaTrend-Symbol; mmc8.xlsx-DEGsHigh_X_Y_Z-Symbol; mmc8.xlsx-X_Y-Symbol; mmc8.xlsx-Y_Z-Symbol
Caption: Multimedia component 8

Genes (62): SPATC1, SMTNL1, ANKS6, RNF182, RIBC2, ALOX15, SERTAD4, NOG, ANXA6, LIPM, CD177, RSAD2, ADARB2, ANXA8L1, TNS1, H3C12, G0S2, SACK1F, TRIM55, INSC, TMT1B, TRPM5, EPSTI1, NRG1, ABCA13, ASAH1, OTOF, ALOX15B, CCL8, OR2W3, GPR15, FOXN2, PLVAP, TM9SF2, GPATCH2, RGMA, SERPING1, ZDHHC22, SIGLEC1, MLNR, ATXN1, ELOVL3, SUN3, PRSS33, CD300LG, C17orf75, LRRN3, TUBB2A, CACNG6, HBG2, RPS4Y2, MMP8, GPC6, MEDAG, SLC26A1, STXBP1, ZDHHC19, TIPE3, ETV7, OLAH, RD3L, CHEK2
Column: mmc8.xlsx-Z_LimmaVoom-Ensembl_ID
Caption: Multimedia component 8

Genes (63): OTOF, CCL8, ALOX15, RD3L, ABCA13, TRIM55, SIGLEC1, CD177, MEDAG, RSAD2, ADAMTS2, FOXN2, ASAH1, RPS4Y2, H3C12, CACNG6, INSC, ANKS6, RGMA, ZDHHC19, C17orf75, IFI27, TRPM5, OLAH, ADARB2, SMTNL1, CD300LG, SERPING1, ZDHHC22, ATXN1, EPSTI1, SUN3, PLVAP, TIPE3, LIPM, G0S2, SACK1F, NRG1, ETV7, OR2W3, CHEK2, MLNR, TM9SF2, SLC26A1, PRSS33, LRRN3, STXBP1, GPATCH2, GPR15, TBC1D3L, TUBB2A, SPATC1, SERTAD4, RIBC2, ANXA6, DEFA3, TMT1B, HBG2, NOG, ALOX15B, RNF182, MMP8, TNS1
Column: mmc8.xlsx-Z_LimmaVoom-Symbol
Caption: Multimedia component 8

Genes (50): RGMA, SMTNL1, RSAD2, NOG, OR2W3, LRRN3, ASAH1, RPS4Y2, RIBC2, ETV7, CHEK2, ZDHHC22, INSC, MMP8, RNF182, OLAH, G0S2, CACNG6, TRPM5, TMT1B, ZDHHC19, SACK1F, EPSTI1, ALOX15, ANXA6, PLVAP, GPATCH2, SERPING1, TUBB2A, HBG2, OTOF, LIPM, TNS1, FOXN2, SERTAD4, SLC26A1, C17orf75, ABCA13, TM9SF2, ADARB2, SUN3, STXBP1, CD177, NRG1, SIGLEC1, SPATC1, ANKS6, H3C12, PRSS33, GPR15
Column: mmc8.xlsx-X_Z-Ensembl_ID; mmc8.xlsx-DEGsModerate_X_Y_X_Z_Y_Z-Ensembl_ID
Caption: Multimedia component 8

Genes (53): CACNG6, ADARB2, OR2W3, GPR15, TNS1, ALOX15, OLAH, ANXA6, TBC1D3L, TRPM5, NRG1, MMP8, PLVAP, IFI27, C17orf75, SERTAD4, INSC, ASAH1, TM9SF2, PRSS33, GPATCH2, ZDHHC19, SACK1F, TUBB2A, H3C12, RGMA, SUN3, STXBP1, ZDHHC22, SMTNL1, NOG, HBG2, RIBC2, SERPING1, ABCA13, ETV7, EPSTI1, SLC26A1, TMT1B, ANKS6, SIGLEC1, G0S2, OTOF, RPS4Y2, SPATC1, RNF182, FOXN2, RSAD2, CD177, CHEK2, LRRN3, LIPM, ADAMTS2
Column: mmc8.xlsx-X_Z-Symbol; mmc8.xlsx-DEGsModerate_X_Y_X_Z_Y_Z-Symbol
Caption: Multimedia component 8

Genes (66): OR2W3, CD300LG, LRRN3, ELOVL3, TRPM5, ALOX15B, ABCA13, FOXN2, ANXA8L1, TUBB2A, SUN3, SERPING1, C17orf75, NRG1, RD3L, ASAH1, ATXN1, MLNR, SERTAD4, RIBC2, RSAD2, IL5RA, NOG, ANXA6, SPATC1, OTOF, G0S2, EPSTI1, ANKS6, PLVAP, TMT1B, SIGLEC1, MEDAG, SRSF10, H3C12, CNOT4, CHEK2, RPS4Y2, PRSS33, CD177, SACK1F, TNS1, SMTNL1, TRIM55, HBG2, TM9SF2, STXBP1, CCL8, GPR15, CACNG6, GPATCH2, SLC26A1, INSC, OLAH, RNF182, RGMA, GPC6, CAPN13, ZDHHC22, ETV7, ALOX15, TIPE3, LIPM, ADARB2, MMP8, ZDHHC19
Column: mmc8.xlsx-DEGsLow_X_Y_Z-Ensembl_ID
Caption: Multimedia component 8

Genes (67): GPR15, SACK1F, SERPING1, ABCA13, ASAH1, INSC, SRSF10, ATXN1, G0S2, PLVAP, ETV7, CD177, SIGLEC1, TM9SF2, RIBC2, CNOT4, STXBP1, TBC1D3L, ADARB2, TUBB2A, HBG2, EPSTI1, RD3L, LRRN3, ZDHHC19, ANXA6, MEDAG, TMT1B, MMP8, TRPM5, C17orf75, ANKS6, CACNG6, ADAMTS2, TIPE3, H3C12, PRSS33, GPATCH2, NRG1, SERTAD4, RGMA, ALOX15B, RSAD2, SUN3, FOXN2, CCL8, ZDHHC22, RNF182, SMTNL1, CHEK2, IL5RA, OTOF, TNS1, SPATC1, OLAH, TRIM55, ALOX15, CD300LG, SLC26A1, IFI27, LIPM, RPS4Y2, MLNR, NOG, DEFA3, CAPN13, OR2W3
Column: mmc8.xlsx-DEGsLow_X_Y_Z-Symbol
Caption: Multimedia component 8

Paper: PMC9162937 (part 6 of 6)
